Paper: PMC12111027
Source: Rummagene, which extracts columns of genes from supplementary tables. Genes are given as human symbols even where the study used another organism, and not in the table's order.

Column: foods-14-01718.nxml-Table_1-Gene
Genes (5): ABCG2 GCLC HMOX1 NQO1 SLC22A12
